Paper: PMC8267794
Gene lists read by software from the paper's tables and supplementary files (Rummagene). Names were converted to human gene symbols, whatever the organism studied; row order is not kept.

Column: fgene-12-648158.nxml--Genes
Caption: for ubiquitination, and snoRNA binding were the top three abundant terms (P < 0.05; **Table 4**)  Top 10 significantly enriched Gene Ontology (GO) terms of target genes of differentially expressed long non-coding RNAs (DElncRNAs)NOP56ARRDC4API5TBXTIER2, TBXT, API5, KRR1, NOP56, OIP5OIP5API5, OIP5TBXT, OIP5
Genes (5): OIP5, TBXT, NOP56, API5, ARRDC4
